Paper: PMC12727938
Source: Rummagene, which extracts columns of genes from supplementary tables. Genes are given as human symbols even where the study used another organism, and not in the table's order.

Column: Table1.docx-2-GPCR_ID
Genes (6): CXCR3 CXCR1 CXCR4 CXCR6 CXCR5 CXCR2
